Paper: PMC12731547
Gene lists read by software from the paper's tables and supplementary files (Rummagene). Names were converted to human gene symbols, whatever the organism studied; row order is not kept.

Column: foods-14-04215.nxml-Table_2-Questionnaire_Topic
Genes (5): KRT25 KRT16 KRT23 KRT14 KRT26
